Paper: PMC9013140
Source: Rummagene, which extracts columns of genes from supplementary tables. Genes are given as human symbols even where the study used another organism, and not in the table's order.

Column: 12876_2022_2252_MOESM1_ESM.docx-1-Symbol
Caption: the analysis of variance (ANOVA), the top 25% of genes (4980 genes) from the **1**  Additional file 1. Table S1: Number of genes in the 10 modules. Table S2: List of 130 hub immune genes
Genes (129): ADM, AKT3, ANGPTL2, APOBEC3G, APOD, AQP9, AREG, BID, C3, C3AR1, C5AR1, CCL11, CCL13, CCL18, CCL19, CCL2, CCL21, CCL4, CCR1, CCR7, CD19, CD1C, CD247, CD3D, CD4, CD40, CD79A, CD8A, CKLF, CMTM2, CR2, CSF2RA, CSF2RB, CSF3R, CTSE, CTSG, CXCL1, CXCL10, CXCL13, CXCL3, CXCL6, CXCL9, CXCR4, DEFA5, DEFA6, DMBT1, DUOX2, ECD, FABP4, FCER1G, FCGR2B, FCGR3B, FGF9, FGR, FPR2, GHR, GMFG, GREM1, GZMB, HCK, HCST, HLA-DQB1, HSP90AB1, ICAM1, ICAM2, IDO1, IFI30, IFNAR2, IGF1, IL10RA, IL13RA2, IL15, IL18RAP, IL1B, IL1R1, IL1RN, IL33R, IL6ST, ISG20, ITGB2, ITK, JAK1, JAK2, LANCL1, LCN2, LCP2, LILRB3, LTF, LYN, MALT1, MAP3K8, MMP12, MMP9, MX2, NCK1, NPY, NR4A1, OASL, PDK1, PF4, PI3, PIK3R3, PLAU, PLAUR, PRKCB, PROK2, PTGDS, PTGS2, RAC2, RASGRP1, REG1A, ROBO1, S100A12, S100A8, S100A9, S100P, SDC2, SEMA5A, SERPINA3, TGFBR2, TLR2, TLR4, TLR8, TNC, TNFAIP3, TNFSF13B, VCAM1, VIP, WNT5A
